Paper: PMC3836253
Gene lists read by software from the paper's tables and supplementary files (Rummagene). Names were converted to human gene symbols, whatever the organism studied; row order is not kept.

Column: v1.xml-Table_IV-Genename
Genes (12): AIFM1, PCDH19, BCORL1, APLN, STS, CENPI, USP9X, VCX, ZFX, UTP14A, POF1B, TSPAN7
